Paper: PMC12401439
Gene lists read by software from the paper's tables and supplementary files (Rummagene). Names were converted to human gene symbols, whatever the organism studied; row order is not kept.

Column: ms9-87-6045.nxml-Table_2-Gene
Genes (9): RUNX1T1 MSI1 TAP1 DAXX POLE PAK1 MKNK1 RTEL1 RET
